Paper: PMC9954227
Gene lists read by software from the paper's tables and supplementary files (Rummagene). Names were converted to human gene symbols, whatever the organism studied; row order is not kept.

Column: cells-12-00668.nxml--Protein
Caption: organizes a number of proteins involved in phagophore initiation and expansion (Figure 1 and **Table 1**)  Proteins involved in autophagosome biogenesis. For H.sapiens proteins, isoforms have mostly been omitted from the tableH. sapiensULK1ATG2ATG3ATG4ATG5Beclin 1ATG7LC3, GABARAPATG9ATG10ATG12ATG13ATG14ATG16L1CHMP4DFCP1FIP200TSG101VPS13VPS15VPS34/PIK3C3VPS37AWIPI1-4
Genes (15): ATG10, ATG12, ATG13, ATG14, ATG16L1, ATG3, ATG5, ATG7, CHMP4A, PIK3R4, RB1CC1, TSG101, ULK1, VPS37A, ZFYVE1
